Paper: PMC13441879
Gene lists read by software from the paper's tables and supplementary files (Rummagene). Names were converted to human gene symbols, whatever the organism studied; row order is not kept.

Column: 41586_2026_10569_MOESM3_ESM.xlsx-Table_7-Unnamed_6
Genes (126): TOM1L2, LLGL1, JMJD1C, POLRMT, MMP26, SSBP1, TAS2R3, CSRNP1, FGF22, STMP1, ADA, ZFTRAF1, FBXO48, ABHD2, ANKLE1, PRSS57, RHCE, GYPA, SLC25A5, PPP3R1, TOP3A, DGUOK, ATP8B4, GNB4, APEX1, ACTG2, BCL2, FANCI, DGKB, RBL1, NDUFV3, SHMT1, GID4, FCER1G, SPSB2, MEF2C, MROH8, RPN2, AK5, ATP5F1E, CUX1, POLG, PRKAG2, PRDM16, MGAM, SUFU, NFE2, C1orf105, MIEF1, ABHD10, FGB, RHD, COPZ1, LZTS2, CDK6, RPRD1B, CFD, STK11, TFAM, ALKBH2, ALKBH5, SAMHD1, TERT, RUNX1, SAFB, MFN2, USP7, ZMIZ1, RUNX3, LONP1, PNP, PLCG2, SYNE3, TMEM130, ADAMTS4, LDLR, SNX5, SERTAD2, TC2N, RRM1, MRPS35, MGAT3, PRKAB1, ABO, SSBP3, NEXMIF, CD27, ROPN1L, CDA, ABHD8, ELANE, TOP1MT, TAS2R4, TAS2R5, APLF, FGG, MFN1, SIRPA, SELENOO, SIRPB1, LIG3, NUP205, APOE, BIK, GCKR, LPA, ARL16, SYF2, NCAPH2, DEFA5, CIMAP1B, APOC1, SNX17, POLG2, PEAR1, LY75, UQCRC1, MRPS5, PLA2R1, AK3, DCPH1, CEP95, ADGRV1, LDB1, CIT, MGME1
